Paper: PMC9496069
Gene lists read by software from the paper's tables and supplementary files (Rummagene). Names were converted to human gene symbols, whatever the organism studied; row order is not kept.

Column: biomedicines-10-02237.nxml--Cx
Caption: leads to the mobilization of intracellular Ca2+, activating various pathways such as calcineurin/NFAT-signaling [12,23]. **Table 1**  Functions of the relevant Cxs expressed during development, in the adult brain, and related neurological diseasesCx43CX37CX40CX32CX26CX30CX45CX47CX46.6CX36
Genes (7): GJA4, GJA5, GJB1, GJB2, GJB6, GJC1, GJD2
